Paper: PMC3486794
Source: Rummagene, which extracts columns of genes from supplementary tables. Genes are given as human symbols even where the study used another organism, and not in the table's order.

Column: pone.0048621.s002.doc-0-Gene
Caption: rs35706870, rs3740051, rs932658, rs3740053, and rs2394443 were found polymorphic in the North Indian population (**Table S2**)  Distribution of the studied SNPs in T2DM patients and controls of North India. (DOC)  Click here for additional data file
Genes (5): PPP1R3A UCP2 PIK3R1 SIRT1 IRS1
